Paper: PMC5198945
Source: Rummagene, which extracts columns of genes from supplementary tables. Genes are given as human symbols even where the study used another organism, and not in the table's order.

Column: CAS-107-1745-s003.xlsx-mutation_candidates-Supporting_data_S1_mutaion_candidates
Caption: Data S1 Mutation or silenced gene candidates in leukemic cell  Click here for additional data file
Genes (187): RB1CC1, MRNIP, MAP7D3, FCGR3A, LRRFIP1, CYP20A1, ARHGEF1, STYXL1, NASP, METTL4, ATXN3, ZNG1F, CNST, VPS33B, CPA3, NPIPB15, ERP27, ITGA2B, ELP1, EML4, THUMPD3, CENPF, MYLIP, H3-3B, CEP57, RNF149, CUL3, PTPN12, CRBN, ETFDH, FCRL3, PARP4, ZC3H13, HSD17B11, IFNAR1, C4orf33, TOP2B, SMARCA4, TMEM216, HDC, NANS, HECTD1, ATPSCKMT, WEE1, METTL25B, SERPINB8, MMP8, SELP, NOMO1, CCDC66, ITGA4, NBPF10, PIN4, LXN, DERL3, FAM91A1, IBSP, USP34, SETX, BIN2, CAPN2, CPNE1, TRPM7, KDM5A, BANK1, GGNBP2, SPATA21, UTP14A, KAT8, GNLY, CEMIP2, CKAP2, CTSG, TOR1AIP1, STK24, TBXAS1, URI1, SENP2, LY9, RTP4, CLYBL, TMEM91, GZMB, BTLA, TOP1MT, USE1, PDIA5, FAM228B, TMEM71, SUPT20H, PITRM1, LIN37, UBE2Q2, POGLUT1, PKN1, UBR4, BPI, LAX1, SPTA1, SACM1L, ZNF83, INTS8, SULT1A1, CEACAM6, PRG3, SLC5A6, ARFGAP3, ZNF140, PGBD1, FAM184B, PCTP, CEP192, SLC39A11, R3HCC1L, PICALM, NUP93, CLEC12A, UBE2J1, KANSL2, TTC3, NQO2, ATP6V1B2, ARHGAP25, APOBEC3H, COX10, ZMYND8, CUL4A, TMEM43, STING1, CHAF1A, PIK3IP1, JMJD1C, AGA, FOS, CD22, SLC25A26, TDP2, C17orf58, CHD1, FCER1A, ARFGAP2, ZNF266, CRIP3, PSMC3IP, ZNF141, MT-ND2, EEPD1, MLH3, ZNF143, ADAM28, SLU7, SERPINB6, STAU2, SP100, GIMAP7, CTSS, RSU1, LMAN1, TRIP4, NUCB2, MAD1L1, ACOX1, MARK3, SON, HNRNPA1L2, JAML, FAM177B, CASP9, ARHGAP21, P2RX4, ERCC5, GZMA, STAB1, QPCT, KICS2, RTF2, ANKRD34B, ZFYVE19, TEX264, STK32C, MFN1, RRBP1, ZBTB25, ATF7IP, ZNF638, NIN, ZC3HAV1

Column: CAS-107-1745-s003.xlsx-deletion_or_silence_candidates-Supporting_data_S1_deletion_or_silence_candidates
Caption: Data S1 Mutation or silenced gene candidates in leukemic cell  Click here for additional data file
Genes (219): CCL3L3, NEK2, CSF1R, NSMCE1, POR, HDAC3, C3orf38, SKIC3, ERAP1, MRPL52, NQO1, TCIRG1, CSDE1, THEMIS2, FXYD2, EIF3A, REC8, PEPD, HNF1B, LSM5, G6PC3, TMEM69, TTC9C, GNL1, TNPO1, EI24, PHKB, CPSF6, PRCP, UBE2E2, PCK2, RPS6KB2, RFTN1, RPS26, DHX34, OARD1, PDLIM7, KIAA0825, SGPP2, CHLSN, CYFIP2, BLK, PSMB1, STK38L, THOC3, CDCA7, RRP8, LDAF1, SLC2A5, ALDH2, RPS12, CCL4L1, PSMB3, BTF3L4, CCNB1IP1, WDR74, NUDT22, MON1B, BIN3, SMCO4, ESAM, CNPPD1, SNX8, ESF1, HMMR, TMEM38B, RPL27, DUSP5, PPIH, RPS27L, EIPR1, USB1, ALAS1, RPS16, ANXA11, ODF2, SREK1IP1, GM2A, SUB1, MED28, SRSF4, SLAMF6, APH1A, CCL22, RFC3, MT1E, H1-2, FUS, BCKDK, SHKBP1, CD226, RGS16, RNF7, EHD1, DNAJB6, EYA4, TFAM, COX6C, DDX41, PRPSAP2, POLD3, NPM1, PNO1, RFWD3, DUSP2, CLNK, BUB1B, TBL3, DTL, ARMC1, COX19, MRPS14, TINAG, FCGR2B, MCM3, MAML2, TRAF3, PAAF1, SLC7A5, ABCB8, SNX4, IMMT, TIFA, PRIM1, CCNA2, TSSC4, NUDCD1, RAB38, PARP14, NEDD1, WDR18, DCAF12, BST2, TKFC, GSTM1, VAPA, CCDC50, FGD2, BLMH, PRMT3, SLCO5A1, IFRD2, ALDH18A1, MMP7, MLST8, ENO2, ACP1, CD274, STOM, ID2, VIPAS39, ZNF326, IER3, VSIR, GBP5, NDUFA10, APOO, DDB2, POLR2L, DUSP10, PID1, TRAF1, TSR1, CYC1, TRAF2, SEMA4A, RBIS, TFRC, BAK1, CDKN1A, CDCA4, ICAM1, CASP7, ENSA, CENPQ, KRABD5, FRA10AC1, PRPF38A, PTP4A1, WDSUB1, SPCS1, PIK3R6, MFF, MZB1, MED18, RPN2, CHMP1A, PHGDH, NEK6, EIF2AK2, ISG20L2, PRIM2, LGALS8, INTS11, TUBA1C, MYL12B, CST3, ATP1B3, CHST11, ZMPSTE24, KIF2C, KCNN3, TNFRSF14, NOC2L, NCF1, PRR3, NCKAP1L, MYO1G, TMEM177, MCTP1, UNC45B, WDFY1, RPL13, MT-ATP8, MECR, SQSTM1, PPEF2, RPS2, CDS2
